Paper: PMC12888411
Gene lists read by software from the paper's tables and supplementary files (Rummagene). Names were converted to human gene symbols, whatever the organism studied; row order is not kept.

Column: 12964_2026_2657_MOESM2_ESM.xlsx-Primers_for_real-time_PCR-Unnamed_1
Genes (8): CHST11, CHST12, CHST13, CHST15, CHST3, GAPDH, IL6, IL6R
